Paper: PMC12086135
Gene lists read by software from the paper's tables and supplementary files (Rummagene). Names were converted to human gene symbols, whatever the organism studied; row order is not kept.

Column: 12672_2025_2652_MOESM5_ESM.docx-0-Gene
Genes (110): CACNB3 PRKAR2A PPP2R1B AGPAT1 RAPGEF4 PKLR STK11 CACNA1E PRKAB2 CACNA1A PRKAR1B CACNB2 ACLY PPP2R1A GNG10 CACNA2D2 ADIPOR1 ARL2BP GNAQ ADCY2 CACNA1C ADIPOQ PLCB2 PRKACB GNG12 ADCY6 ITPR1 GCG GNB4 PRKACG PRKCA GNG7 ADCY9 PRKAG2 PPP2CB ABCC8 STX1A GNB3 ADCY7 GLP1R KCNB1 SLC2A2 RAPGEF3 PFKFB1 PRKAR1A GNA14 ADCY8 GNAS ADCY1 ADRA2C PLCB1 IQGAP1 ITPR3 TALDO1 MLXIPL KCNS3 CACNA1D AKAP5 ACACA ADCY4 GNG11 ADCY3 GNB1 GNA15 SYT5 PRKACA GNB2 GNG4 ARL2 GNG2 GNG5 AHCYL1 GNG8 GNGT2 SLC25A5 MARCKS SLC25A4 MLX RAP1A GNGT1 STXBP1 ADRA2A SLC25A6 ADIPOR2 ADCY5 SLC2A1 PRKAA2 TKT GNG3 FFAR1 PPP2CA GCGR KCNG2 PLCB3 SNAP25 GNAI2 PRKAR2B KCNC2 ITPR2 PPP2R5D INS GNG13 FASN CHRM3 KCNJ11 VAMP2 GNB5 GNA11 GNAI1 ACACB
